Paper: PMC9541879
Gene lists read by software from the paper's tables and supplementary files (Rummagene). Names were converted to human gene symbols, whatever the organism studied; row order is not kept.

Column: JBG-139-540-s008.docx-0-Annotated_gene
Caption: markers within ROH islands associated with 29 QTLs belonging to seven different traits (Table **S2**)  Table S2  Click here for additional data file
Genes (10): UBE2D3 CENPE SPG7 CBFA2T3 SLC39A8 VPS13B NFKB1 CDH15 WDFY2 BANK1
